Source: Rummagene, which extracts columns of genes from supplementary tables. Genes are given as human symbols even where the study used another organism, and not in the table's order.

Genes (32): ASF1A ANTXR2 ANKLE2 AKAP12 AIF1 ATP4B ATPAF2 AGPAT1 AP2M1 CLN8 ATP6V1G2 IQGAP2 FDFT1 ACVR2A RPL7 FKBPL ABHD12 FRA10AC1 BIRC6 C5orf24 ALKBH5 C2 CAMP ABCA3 ARG2 ADAM15 AKAP7 ABCF3 CCSER1 ABCB9 EIF2S1 GNL3
Column: 13024_2024_749_MOESM4_ESM.xlsx-S7_UPennPDMAGMA-Unnamed_5

Genes (31): CCAR2 RUSF1 FXR2 CNTNAP1 CAMK2D ITGA8 CTIF BRD2 ASH1L BIN3 AS3MT ATP6V0A1 MEMO1 BORCS7 HSPA1L CLK3 AGAP1 ATF6B CCNT2 SEC24A BCKDK CARHSP1 CLVS2 ARHGAP18 MCM6 CAB39L ATP1B2 GGCT ART3 PRDM2 C4A
Column: 13024_2024_749_MOESM4_ESM.xlsx-S7_UPennPDMAGMA-Unnamed_6

Genes (29): C1QL1 WHR1 BTBD2 CFB DNAAF9 ATG14 EIF4A1 ATP6V1D HYCC1 YIPF1 CLCN3 CCKBR RIT2 CNTNAP4 ASB1 DCDC2 EFNA1 CNTN1 CPLX1 DPY30 EDC3 CC2D2A SIGLEC1 MBNL2 GPATCH8 GOSR2 DDX46 LSM7 DGKQ
Column: 13024_2024_749_MOESM4_ESM.xlsx-S7_UPennPDMAGMA-Unnamed_7

Genes (27): COASY ELOVL7 CHADL EPB41 DDX39B ATP11B MCUR1 CACNA1B HSPA1B SAMD4A DCUN1D1 CYRIB HEXIM2 DXO ITPA TNXB DCC GRN DPM3 SEMA7A GPRIN3 EHMT2 DLG2 GRK5 HIP1R NEK4 PALS1
Column: 13024_2024_749_MOESM4_ESM.xlsx-S7_UPennPDMAGMA-Unnamed_8

Genes (26): PYGB CAMLG LZTS3 SAR1B GBF1 FAM171A2 GOLGA3 SND1 NELFE DLG5 CTSB FCGR2A ITPKA NUP54 HEXIM1 LSM11 LSM2 FAM151B HOGA1 SPPL2B FASTKD5 CCT3 OPCML DRG2 DDRGK1 JAM3
Column: 13024_2024_749_MOESM4_ESM.xlsx-S7_UPennPDMAGMA-Unnamed_9

Genes (26): FYN FLII RNF40 EFTUD2 GLT8D1 ITGA2B DVL3 KCNN3 PAM GRIA1 MALSU1 GID4 STK39 JADE2 KCNIP4 HLA-DMA LMBRD1 DYNC1I1 NUCKS1 SRSF12 SCCPDH PUM1 GAK HK1 RPS6KA2 MAEA
Column: 13024_2024_749_MOESM4_ESM.xlsx-S7_UPennPDMAGMA-Unnamed_10

Genes (22): R3HDM1 MDGA2 PTPRA FYCO1 LRRK2 NDC1 MIEF2 SCN2A LRRC1 NLGN2 LAMA2 KANSL1 IGSF9B HLA-DMB ITIH1 GRM7 GNAO1 RAI1 SATB1 MAP4K4 UBQLN4 FSD1L
Column: 13024_2024_749_MOESM4_ESM.xlsx-S7_UPennPDMAGMA-Unnamed_11

Genes (20): SOBP NOLC1 LAMTOR2 ISYNA1 MAPT MTMR7 ITIH3 SCGN HDHD2 STX1B PDE4D MCF2L2 ORC4 HLA-DRA NAGLU SEC23IP ITPKB KCNQ5 MED17 RAP2A
Column: 13024_2024_749_MOESM4_ESM.xlsx-S7_UPennPDMAGMA-Unnamed_12

Genes (20): LMNA PBRM1 MLX HLA-DRB1 ITIH4 SLC44A1 UBAP2 SPAST NSF LINGO3 PITPNM2 MORN4 NPM3 SPATA2L SNCA VPS16 IP6K2 MGAT5 NEIL2 KTN1
Column: 13024_2024_749_MOESM4_ESM.xlsx-S7_UPennPDMAGMA-Unnamed_13

Genes (17): NMD3 MPDU1 VAMP4 NDUFAF2 PPM1A PSMB8 SCAMP5 POLR2A SYNE1 SENP3 TPM1 MNAT1 LGALS3 SYT17 RAB3GAP1 PDLIM2 PTPRN2
Column: 13024_2024_749_MOESM4_ESM.xlsx-S7_UPennPDMAGMA-Unnamed_14

Genes (16): RNPS1 SEMA4A PSMB9 RNF5 RDH12 RIMBP2 PBXIP1 TUBG2 TOM1L2 NDUFV3 RANGAP1 VTI1B LLGL1 VPS9D1 ORC3 TMEM163
Column: 13024_2024_749_MOESM4_ESM.xlsx-S7_UPennPDMAGMA-Unnamed_15

Genes (14): SIPA1L2 SKIC2 SH3GL2 NEU1 TCF25 YIPF4 PLXNA4 ROBO2 UBOX5 RPP25 UBE2R2 VAMP2 PCBD2 RDH10
Column: 13024_2024_749_MOESM4_ESM.xlsx-S7_UPennPDMAGMA-Unnamed_16

Genes (11): SPCS1 SSBP4 THG1L PPIP5K2 ZFR ORAI3 TAP1 PLCD3 SLC2A13 TNFSF12 SERPINI1
Column: 13024_2024_749_MOESM4_ESM.xlsx-S7_UPennPDMAGMA-Unnamed_17

Genes (10): PPM1L UBL7 TTC27 PMVK ZDHHC14 TAP2 TIAL1 SHANK2 RAB29 SPIRE2
Column: 13024_2024_749_MOESM4_ESM.xlsx-S7_UPennPDMAGMA-Unnamed_18

Genes (5): SASH1 RCAN2 ZBTB4 TRIM46 SCARB2
Column: 13024_2024_749_MOESM4_ESM.xlsx-S7_UPennPDMAGMA-Unnamed_19

Genes (32): ACTB RPL13A ART3 AKAP9 ABCE1 CBX3 ABCB1 ACE ADGRB1 ACY3 ABCB9 ARL6IP4 ABHD16A APOA1 AFG1L AGPS APP AMFR ACADL ADAM10 CELF3 AQR ABLIM3 AKT3 ADAR ABCA1 AKAP10 ACSM5 BPI ACBD3 LMTK1 ARHGEF37
Column: 13024_2024_749_MOESM4_ESM.xlsx-S8_UPennADMAGMA-Unnamed_5

Genes (32): CDK20 AGFG2 ACAN ANKH AGBL4 BCAR3 ACTA1 ALDOA ADCY5 BMS1 BRMS1L CLU APOC1 ANKRD40 ACADM CAMK2D BAG5 ADAMTS1 DMWD ATPAF2 AHCY CLP1 AKT2 AGPAT1 AP1G1 APBB1 BACE1 CTH RPS6 BUD31 CELF1 CACTIN
Column: 13024_2024_749_MOESM4_ESM.xlsx-S8_UPennADMAGMA-Unnamed_6

Genes (32): AOC3 ACADVL AMIGO2 BAG6 CAPZB DECR2 CCT4 CD46 ARHGAP1 BLOC1S1 BOLA2 ASIC2 CBX5 BCKDK EFL1 APOC2 APBB3 ANKHD1 AP2A2 BOP1 FAU DDX39B DEFA1 CHADL CDR2L IFT122 AIF1 BAG1 SPPL2A CEBPZ C6orf47 CPNE8
Column: 13024_2024_749_MOESM4_ESM.xlsx-S8_UPennADMAGMA-Unnamed_7

Genes (31): ARF5 CCDC149 DSTN CACNG8 CBLL1 EMG1 CD55 KIF11 CHD4 ARHGAP45 BBX ANKIB1 CSTF1 ATG2B ATP9A BCAM FNBP4 CLVS2 CCDC6 CKB FBXO25 AQP4 CABYR DDB2 DNAJC5 CLPTM1 INPP5K ELP6 AREL1 ARHGDIG APOC3
Column: 13024_2024_749_MOESM4_ESM.xlsx-S8_UPennADMAGMA-Unnamed_8

Genes (31): PAPSS1 DOC2A ARFIP2 BIN1 ARPP19 CSPG4 FBXL18 ARMC9 KBTBD4 ATF6B CCK FAM131B ENO1 APOM BBIP1 CANX CCDC9 CPSF4 DNMT1 GTF2F2 CCDC9B COL23A1 ATP1A3 MMP9 C1QTNF4 DDN DDX41 CUL1 ARHGEF1 ERCC2 CLEC2L
Column: 13024_2024_749_MOESM4_ESM.xlsx-S8_UPennADMAGMA-Unnamed_9

Genes (31): DIS3L2 LIG3 BROX EEF1D AZGP1 ATG2A HSF1 BTF3L4 FNBP1L BBS2 EHMT2 CYP51A1 CD63 CIAO2A CALB2 ELOC CAMTA2 CRIP1 RPL14 FKBPL ENO3 ATP2B2 ARPC1B MPO ARPC1A EIF2B3 FAM171A2 CCNT1 FBXL7 HNRNPL FOXG1
Column: 13024_2024_749_MOESM4_ESM.xlsx-S8_UPennADMAGMA-Unnamed_10

Genes (31): C1S ILF3 LRRC58 GIT1 SMPD2 EML2 BCAR1 RPS11 GPATCH11 BLOC1S3 MAP6 EXOSC7 FAM114A1 CARTPT CHST15 DNAJC7 ERO1A CDK2AP1 C2orf69 CCNT2 KDM3B ATP5PD DDX25 CHID1 CNPY4 FOLR2 GNPNAT1 CD14 GABPB1 FSCN1 CDK6
Column: 13024_2024_749_MOESM4_ESM.xlsx-S8_UPennADMAGMA-Unnamed_11

Genes (30): NLE1 FOSB CD2AP CSNK1G1 CPNE3 FKBP8 RPS14 CAMK4 NOB1 GABRA1 EIF3H CERK IQGAP2 CENPC CRIP2 CHRNB2 MAP1S HNRNPA1 MEIS2 GNG4 CDYL CHRM3 MYO7A JMJD6 C4B GAPDH CISD1 FSD1L CLEC3B IFFO1
Column: 13024_2024_749_MOESM4_ESM.xlsx-S8_UPennADMAGMA-Unnamed_12

Genes (30): CUX1 HEATR5B HNRNPA2B1 METTL14 NCS1 CAT ETF1 KANSL1 CCNY PSMC3 RPS8 CLCN6 GEMIN7 CORO6 CD302 ITGA8 KRT83 KIAA1671 LYPLA2 PLD2 CTNNAL1 CFL2 IFITM10 CUL2 EARS2 CRMP1 NPEPPS GCC1 OAS3 DDAH2
Column: 13024_2024_749_MOESM4_ESM.xlsx-S8_UPennADMAGMA-Unnamed_13

Genes (30): CKM MTA1 GGA2 EXTL3 HNRNPH1 LASP1 PVR GID4 KCNA2 LAMA4 CUX1 PTRHD1 CYB561 COPS6 ICA1 CLIC1 COX8A HBA1 NFYC POLR2E SORL1 DACT3 KLHL21 ETFB PPL CRYM PHYHIP METTL5 CSMD2 ELP5
Column: 13024_2024_749_MOESM4_ESM.xlsx-S8_UPennADMAGMA-Unnamed_14

Genes (30): RBBP9 SMTN DTNB HDAC3 CTRB1 MINK1 LMTK2 HBQ1 MARK2 DAB1 DVL2 GLS2 NT5C CPPED1 KLHL29 PPP4C RTN2 KPNA2 LRRC20 PLEKHA1 HP1BP3 NUB1 COLGALT1 NUDT21 EML5 FEM1C EIF1B SRPK1 CSNK2B TAF6L
Column: 13024_2024_749_MOESM4_ESM.xlsx-S8_UPennADMAGMA-Unnamed_15

Genes (29): NUP62 PPP4R4 CRTC3 GLYR1 MANBAL DLST FKBP7 SELENOM TSR1 SNX1 MARK3 FIG4 LRRC4B LUC7L3 NUP50 NGEF TAGLN EHBP1L1 MATK HBZ PAFAH1B2 DAGLB EIF4EBP3 PRRC2A HPS5 NOP58 MBNL1 CYP4X1 EHD1
Column: 13024_2024_749_MOESM4_ESM.xlsx-S8_UPennADMAGMA-Unnamed_16

Genes (29): DKK3 GRN NUP160 METTL26 NUP88 MGAT5 PSMA3 GPATCH8 TNXB ZBTB47 RHOT2 INTS2 TPT1 PRCC ICA1L ERCC1 DNAJC11 MARK1 MESD DCLK2 SOD1 HPX MYH7B FERMT2 MIPEP PHLPP2 ENTPD3 PTPN23 CUEDC1
Column: 13024_2024_749_MOESM4_ESM.xlsx-S8_UPennADMAGMA-Unnamed_17

Genes (28): INTS4 ITGA2B MRC2 MVB12B PRPF8 STUB1 FCGR2A USP35 NOP2 DLG4 FBLN5 DPP9 NF1 ECH1 CRACDL TMCC1 PPIB PSMC6 REEP2 ZKSCAN1 KIF1C PIAS1 GBP5 PLEKHA3 NEFL PDS5A FAM117B HOPX
Column: 13024_2024_749_MOESM4_ESM.xlsx-S8_UPennADMAGMA-Unnamed_18

Genes (27): TPD52L2 INTS8 PPP1R11 NEFM RAB6B ISYNA1 RIMS3 RNF5 ITGB3 MRPL24 FCGRT DPY19L4 YDJC N4BP1 RFC1 TTC5 GPRC5B IK NRN1 LAMTOR4 RORA SCAF4 FYN EIF4G3 NPPC KIF21B DLGAP1
Column: 13024_2024_749_MOESM4_ESM.xlsx-S8_UPennADMAGMA-Unnamed_19

Genes (27): THADA TSPAN14 ZFAND1 POLR2G LIN7B TASOR DUSP26 GTF3C5 ELMOD2 NTM WWOX MRPL42 KCTD2 PEPD NRP1 KRIT1 SEPHS1 MAP3K20 MEF2C KCTD4 SEC24B SF3B4 SOWAHB LBP FSTL1 RAB7A DOP1A
Column: 13024_2024_749_MOESM4_ESM.xlsx-S8_UPennADMAGMA-Unnamed_20

Genes (26): WWP2 REEP6 STX1B GBP1 EML6 TMEM237 SNRPD2 MYT1L MRPL43 THRA HEPACAM PDAP1 RANGAP1 KPNB1 TYW5 SRSF10 MBLAC1 TRAPPC14 STARD10 PCBP2 DYNC1LI1 SAA1 EVI2A MCM7 MT1E RABEP1
Column: 13024_2024_749_MOESM4_ESM.xlsx-S8_UPennADMAGMA-Unnamed_21

Genes (26): MRPL58 IRF2BP1 SOS1 SERPINA10 FAM76B RAP1GAP2 NCOA1 GBP2 MTHFR RPE MAPRE2 USP14 RARRES2 EPHA5 SPAG7 TSPOAP1 NFATC2IP MTMR2 FCHO1 NQO1 USP6NL XYLB STXBP1 THOC1 PDE4B UBE2L3
Column: 13024_2024_749_MOESM4_ESM.xlsx-S8_UPennADMAGMA-Unnamed_22

Genes (24): HLA-DRA UBFD1 MAPT WAC ZPR1 OTULIN GPX4 RIC8B OGFOD2 NSRP1 FMNL2 PPM1E NPTX1 USP24 YES1 PDCD4 RGS20 ZMYM4 LTBP3 FLRT2 MRPL9 SSBP4 RRP15 SERPINF1
Column: 13024_2024_749_MOESM4_ESM.xlsx-S8_UPennADMAGMA-Unnamed_23

Genes (19): PEX16 FOLH1 NSF HLA-DRB1 SERPINF2 SAR1A MARK4 USP8 SNX27 GPC6 MRPS23 PFN1 PHF3 MAP3K2 PPP1R37 TAF6 GRK3 PFDN1 SHISA9
Column: 13024_2024_749_MOESM4_ESM.xlsx-S8_UPennADMAGMA-Unnamed_24

Genes (19): PRKCE SERPING1 PKP4 PPP1R1A SLTM SDF2L1 MRPS5 TARDBP QTRT1 HSPA9 MAPK8IP1 PGGT1B MADD MYDGF FRYL VPS36 STARD7 SLITRK1 ITGAM
Column: 13024_2024_749_MOESM4_ESM.xlsx-S8_UPennADMAGMA-Unnamed_25

Genes (18): WWP1 SUPT4H1 PTPN21 IGLON5 NCK2 PTEN TLK2 LCP1 GCLC MCC PGM3 PRKAA2 SNCA SYMPK NEDD4L NDUFAF7 RAB36 SEZ6L2
Column: 13024_2024_749_MOESM4_ESM.xlsx-S8_UPennADMAGMA-Unnamed_26

Genes (17): SLC16A14 MAIP1 YTHDC1 TGFB2 NECAB1 TAF4 SPATA2 RAB22A STX6 NME8 LILRB1 PTPN1 RNASEH2B GNS MCRIP2 PRKD2 OVCA2
Column: 13024_2024_749_MOESM4_ESM.xlsx-S8_UPennADMAGMA-Unnamed_27

Genes (17): RAB11FIP3 RUNDC3B SLC24A4 ZEB1 LACTB2 POLR3D TRIM44 MFF ZC3H14 NUDT4 LPCAT3 OTUB1 MINDY2 SUGT1 STMN4 RNF167 PRKD3
Column: 13024_2024_749_MOESM4_ESM.xlsx-S8_UPennADMAGMA-Unnamed_28

Genes (15): SCG5 PRKRA TEK LRRC8D TDRKH PIP5K1C LRCH4 SYT17 MTCH2 MTSS2 ROCK1 PDE4D RALGAPA1 SCARA3 UHMK1
Column: 13024_2024_749_MOESM4_ESM.xlsx-S8_UPennADMAGMA-Unnamed_29

Genes (15): PTCD1 TRAPPC6A SIDT2 LRRC25 TRIM3 NECTIN2 TMED7 RTN4 PRRT1 YPEL3 NDUFA12 LZTS2 TOM1L2 PLXND1 SQSTM1
Column: 13024_2024_749_MOESM4_ESM.xlsx-S8_UPennADMAGMA-Unnamed_30

Genes (14): ZC3H15 SMG8 TRIM4 PPP1R14C OAS2 TMED9 MAP3K11 ORAI3 SRXN1 RFTN1 NDUFA2 SKP1 PTPMT1 WIPI2
Column: 13024_2024_749_MOESM4_ESM.xlsx-S8_UPennADMAGMA-Unnamed_31

Genes (13): TRIT1 PTK2B NDUFAB1 SNX15 RABAC1 RHBDL1 OMG SRPK2 STX4 OTULINL TMEM230 ZMAT2 P2RY1
Column: 13024_2024_749_MOESM4_ESM.xlsx-S8_UPennADMAGMA-Unnamed_32

Genes (12): PLEKHA6 TMEM169 TRPC4AP NDUFAF6 OPALIN RAC1 ZNF622 ROGDI UFC1 RGMA PALD1 TICAM2
Column: 13024_2024_749_MOESM4_ESM.xlsx-S8_UPennADMAGMA-Unnamed_33

Genes (12): NDUFB9 PDIA2 TOMM40 ZNF800 PPP1R13L RFX3 WDR12 PLCB2 IFT70A SLC38A7 TMEM245 RMDN1
Column: 13024_2024_749_MOESM4_ESM.xlsx-S8_UPennADMAGMA-Unnamed_34

Genes (10): SCYL3 PLCG2 SPRED2 VOPP1 TTC8 UBE2N RTN4RL2 PIP4K2A RAB3IL1 NDUFS3
Column: 13024_2024_749_MOESM4_ESM.xlsx-S8_UPennADMAGMA-Unnamed_35

Genes (10): OPA3 SSH2 TUBGCP5 PROX1 PTPN12 SEMA4D SEC22A VPS33A SH3GLB1 ZDHHC3
Column: 13024_2024_749_MOESM4_ESM.xlsx-S8_UPennADMAGMA-Unnamed_36

Genes (9): RABEP2 YOD1 PTPN6 USP21 SLC14A1 SHOC2 SNX19 STRN4 OSBPL1A
Column: 13024_2024_749_MOESM4_ESM.xlsx-S8_UPennADMAGMA-Unnamed_37

Genes (8): SLC2A12 SLC20A2 OSBPL6 TANC2 TCAIM SH3YL1 RRBP1 WDR18
Column: 13024_2024_749_MOESM4_ESM.xlsx-S8_UPennADMAGMA-Unnamed_38

Genes (7): PHB1 TEX10 SPNS1 TEAD1 TC2N SAMSN1 SPRYD4
Column: 13024_2024_749_MOESM4_ESM.xlsx-S8_UPennADMAGMA-Unnamed_39

Genes (7): PHB2 SEC23B TMEM121 ST8SIA3 SYPL1 TMEM179B TFB1M
Column: 13024_2024_749_MOESM4_ESM.xlsx-S8_UPennADMAGMA-Unnamed_40

Genes (7): PHOSPHO1 TMEM259 SLC1A5 TRIOBP TMC6 TMEM132E SV2A
Column: 13024_2024_749_MOESM4_ESM.xlsx-S8_UPennADMAGMA-Unnamed_41

Genes (7): TAFA1 SLC2A5 TRIO TUBB2B TSPAN5 TXNDC16 PICALM
Column: 13024_2024_749_MOESM4_ESM.xlsx-S8_UPennADMAGMA-Unnamed_42

Genes (7): SNX33 UBA6 PITPNA TBC1D7 YTHDC2 UBXN10 TTC9B
Column: 13024_2024_749_MOESM4_ESM.xlsx-S8_UPennADMAGMA-Unnamed_43

Genes (7): WHRN SP1 WDR24 UCKL1 THY1 PMFBP1 ZFPL1
Column: 13024_2024_749_MOESM4_ESM.xlsx-S8_UPennADMAGMA-Unnamed_44

Genes (5): VAC14 PRXL2A TIPRL ST6GAL1 WIPF1
Column: 13024_2024_749_MOESM4_ESM.xlsx-S8_UPennADMAGMA-Unnamed_45

Paper: PMC11302177
